Paper: PMC10692191
Gene lists read by software from the paper's tables and supplementary files (Rummagene). Names were converted to human gene symbols, whatever the organism studied; row order is not kept.

Column: 41467_2023_43498_MOESM6_ESM.xlsx-Blad1-Unnamed_11
Caption: To extrapolate our in vitro findings to patient tissues, we first examined publicly available H**3**  Supplementary Data 3
Genes (853): ABCA4 ABCC4 ABL2 ABTB2 ACOXL ACSS1 ACTN1 ACTN4 ACTR3C ACTRT2 ADAMTS1 ADAMTS3 ADAMTSL1 ADCY8 ADGRL1 ADGRV1 AFF3 AGFG1 AK9 AKAP10 AKAP13 AKAP19 AKT3 ALDH1A1 ALKBH3 ALKBH8 ALPK1 ALPK2 ANK1 ANK2 ANKRD28 ANKRD29 ANKRD44 ANKRD46 ANKRD60 ANO10 AP2B1 AP4S1 APAF1 APBB2 APH1B APOBEC3C APOL4 APOLD1 AQP2 ARB2A ARHGAP15 ARHGAP18 ARHGAP31 ARHGAP32 ARHGAP40 ARHGEF26 ARL4A ASB4 ASB7 ASIC2 ASTE1 ATF6 ATG16L2 ATG7 ATL2 ATP13A3 ATP1B1 ATP6V0E1 ATR ATXN3 ATXN7L1 ATXN7L3 AZIN1 BAG2 BAG5 BANP BCAS1 BCAS4 BCAT2 BCL2 BDNF BFSP2 BHLHE22 BICD1 BICD2 BLK BMPR2 BNIP1 BPGM BRAF BRAT1 BSPH1 C14orf132 C1orf159 C1orf87 C2orf69 C4orf50 C5 C8orf34 C9orf43 C9orf57 CAB39L CACNA1A CACNA2D4 CACNB4 CAMKMT CAPN13 CAPN7 CAPN9 CAPZB CARD11 CATSPERB CBX7 CCDC198 CCDC77 CCDC85A CCER1 CCL16 CD274 CD69 CD82 CDC14A CDC7 CDK5RAP3 CDKAL1 CEBPB CEBPE CENPF CES3 CES5A CFAP299 CFAP92 CHCHD6 CHD1 CHD9NB CHMP5 CHRM1 CHRNB3 CHST6 CIBAR1 CIMIP5 CITED4 CLASP1 CLCN2 CLCN4 CLDN10 CLDN11 CLIP1 CLU CNBD2 CNGB1 CNN3 CNTNAP2 COG5 COL15A1 COL25A1 COL28A1 COMMD1 COMMD9 CORO2B CPB1 CPM CPNE4 CRADD CRIM1 CSHL1 CSNK1A1L CSNK1G1 CST5 CTCFL CTSW CTTNBP2NL CUL1 CUX1 CWC27 CYB5R3 CYGB CYP26B1 CYP4F8 DAB1 DAB2 DAP DAPK1 DARS1 DAW1 DAZL DCLK3 DCPS DDAH1 DDX1 DDX18 DENND2A DGKI DHRS7B DHX40 DLG2 DNAH17 DNAH3 DNAH5 DNAH6 DNAH7 DNAJC13 DNAJC15 DNASE2B DRAM1 DSCAM DSCAML1 DSCC1 DTL DTX2 DUS2 DUSP4 DYNC1I1 DYSF EBNA1BP2 ECE1 ECHDC2 ECT2L EEF2K EGF EGLN3 EHBP1 EIF3D EIF3F EIF5AL1 ELAVL1 ELL ELMO1 ELP6 ENDOV ENOPH1 ENPP3 EOMES EPB41 EPB41L2 EPB41L4A EPHB3 EPPIN-WFDC6 ERBB4 ERCC4 ERG ERICH6B EXOC7 EXOSC7 EXTL1 EYA2 EYA3 F11 F11R FADS3 FAHD2A FAM13A FAM153A FAM234B FAM91A1 FANCC FASTKD2 FBLN1 FBXL17 FBXL20 FBXW7 FEM1A FERMT1 FGD6 FHL2 FNBP1L FOXC1 FOXI1 FRMD4B FST FSTL1 FUBP1 FUT8 FYB1 FZD2 GAB2 GABRB3 GALNT12 GALNTL6 GATAD2A GDPD5 GFM1 GIMD1 GINS4 GJA1 GLDC GLRA3 GNAL GNAS GNB4 GOSR1 GPA33 GPAT2 GPCPD1 GPHN GPHRA GPM6A GPNMB GPR149 GPR151 GPR156 GPR157 GRAMD1B GRAMD4 GRHL3 GRM4 GTF2E2 GTF2H5 GXYLT2 GYPE H4C5 HACL1 HADH HAO1 HBG2 HDAC4 HDDC2 HEATR1 HEATR4 HES1 HEXB HFM1 HIPK2 HLA-G HORMAD2 HSPA12A HSPBP1 ICAM2 ICE1 IDO2 IFT54 IGF2BP2 IGF2R IGFBP5 IGFL4 IGSF3 IGSF5 IGSF9B IL16 IL1R2 ILDR2 IMMP2L INAFM1 ING3 INPP5B INSL6 IPO9 IQCM IQCN IQGAP2 ISLR2 ISY1-RAB43 ITGB5 ITGB7 ITPK1 ITPKB JAK1 JAKMIP2 JARID2 KANK1 KCNAB2 KCNB1 KCNJ12 KCNMB2 KCNS1 KDM2B KHDC4 KHK KIAA1549 KIF13B KIF6 KLF11 KLF12 KLF4 KLHL3 KLRD1 KPNA2 KRT12 KRT80 KRT85 KRTAP27-1 KRTAP5-5 KSR2 KYNU LAMA4 LAMC3 LARGE1 LBHD2 LCMT1 LHPP LIFR LILRB2 LIN28B LINGO2 LMNB1 LOC122319436 LOC400499 LPIN1 LPIN2 LPP LRRC1 LRRC4B LRRC72 LRRC74A LRRC8B LRRC9 LRRK1 LSG1 LSP1 MAB21L3 MANSC1 MAP1LC3B MAP3K2 MAP7 MAPRE2 MAPT MATN4 MBOAT2 MBP MCC MCF2L2 MCM5 MCPH1 MDM4 ME3 MEAK7 MED12L MED13L MED31 MED6 MEPE METTL13 METTL25 MFAP3 MFGE8 MGAT5 MIX23 MNAT1 MORC2 MRPL21 MRPL39 MRPS22 MS4A6E MSH3 MSN MSRB3 MTA3 MTFR1 MTHFD2L MTHFSD MTMR12 MYC MYCT1 MYEOV MYH7B MYH9 MYL12B MYO10 MYO7A MYOD1 MYOF MYRFL MYRIP NALCN NAV2 NAV3 NBDY NBEA NBN NCOA7 NCOR2 NDUFA8 NDUFAF6 NDUFB6 NEK1 NEK9 NEMF NETO1 NFATC2 NFIC NGDN NHSL1 NIBAN1 NIF3L1 NKAIN1 NLRC5 NLRP12 NLRP5 NMNAT2 NOC4L NOL4 NOL8 NPAS3 NPEPPS NPIPB2 NPR2 NR1H2 NR6A1 NRBP2 NRCAM NSUN7 NT5DC4 NTAQ1 NUBPL NUP214 NUP37 NXPH1 NYAP2 OCRL OLFM1 OR2A42 OR2T7 ORC1 ORMDL1 OSR1 OTOG OTP OTUB2 OTUD7B OXCT1 OXNAD1 PADI2 PAK5 PANX1 PARP9 PCCA PCDHB7 PCOLCE2 PDE3B PDE5A PDPR PDS5B PDSS1 PDXDC1 PDZD2 PDZK1IP1 PECAM1 PEPD PEX5 PFN2 PHACTR4 PHC2 PHF2 PICK1 PIEZO2 PIK3C2B PIK3R1 PIP5KL1 PITPNB PITPNC1 PKD2 PLA2G1B PLCB1 PLCG2 PLCL1 PLEKHA7 PLPP7 PLXNA2 PLXNA4 PLXNC1 PNPLA6 PODXL2 POLA2 POLD3 POLR2B POMP POP1 POU3F1 PPARA PPIL2 PPME1 PPP1R13B PPP1R8 PPP2R5E PRDM10 PRICKLE1 PRKACB PRKCQ PRKX PRMT7 PRORP PSEN1 PSMB7 PSMG2 PSMG4 PTCD2 PTGER2 PTGES PTGIS PTPRG PTPRZ1 PXDC1 QSER1 R3HDM1 RAB21 RAB27A RAB36 RAB3GAP2 RAB40A RAB7B RABGAP1L RAD23A RAD51 RAD51B RAD52 RAMP3 RANBP17 RAP1GAP2 RAPGEF1 RAPGEF2 RAPGEF4 RB1 RBBP8 RBFOX1 RBFOX3 RBM4B RCOR3 RDX RELN RETREG1 RGS17 RGS2 RGS4 RGSL1 RHBG RIN3 RIPOR2 RMDN2 RMI2 RNF14 RNF144A RNF182 RNPEP ROBO1 RORA RPN1 RPRD1B RPS17 RPS19BP1 RPS3A RPS6KA2 RRM2 RRM2B RRP15 RRP8 RSPH9 RSRC1 RTTN RXRA RYR3 S100Z SALL4 SAMD3 SAMM50 SAP30BP SART3 SCARA5 SCFD2 SCG3 SCIN SCN7A SCNN1G SCOC SCRN2 SEMA3D SENP1 SEPTIN10 SERTAD2 SF3B3 SFXN1 SGCA SGK1 SH2D4A SH3PXD2A SHH SHOX SIL1 SIPA1L1 SKAP1 SKAP2 SKP1 SLC16A13 SLC17A6 SLC18B1 SLC20A2 SLC25A26 SLC2A11 SLC30A5 SLC30A7 SLC35E2B SLC35F1 SLC35F4 SLC38A9 SLC39A10 SLC39A11 SLC44A1 SLC45A2 SLC4A8 SLC6A11 SLC6A17 SLC6A19 SLC6A20 SLC7A10 SLC9A1 SLCO2A1 SMAD9 SMAP1 SMARCA2 SMIM31 SMPD1 SMYD3 SNAP47 SNPH SNRPE SNX10 SNX18 SNX9 SORCS2 SPAG9 SPECC1L SPHK2 SPMAP2L SPRED2 SPRY1 SRA1 SRD5A3 SRI SRRM1 SRSF3 ST3GAL5 ST6GALNAC3 ST7 STAB2 STAU2 STIM2 STK32B STMN2 STMP1 STOML2 STRN3 STX18 STX8 SUCLG2 SUCO SYCP1 SYN3 SYNE3 SYT14 TACC3 TAFA5 TARS1 TBC1D1 TBC1D2B TBX2 TCEANC TCEANC2 TCF7L1 TCN2 TERF1 TERF2 TES TEX35 TFAP4 TFIP11 TFPI TGS1 THAP6 THEMIS THSD7B TIFAB TIMMDC1 TLCD5 TM4SF1 TMCC2 TMED7-TICAM2 TMEM108 TMEM117 TMEM131L TMEM144 TMEM164 TMEM192 TMEM247 TMPO TMTC1 TNIK TNS1 TOB1 TOGARAM2 TOR4A TP53BP2 TPP2 TRAF3 TRAPPC9 TRIB1 TRIM29 TRIM50 TRIM62 TRIP12 TRMT9B TRPC3 TRPM3 TRPM8 TSFM TSLIG3C TSPAN16 TSPAN18 TSPEAR TTC12 TTC28 TTF2 TTLL4 TTLL7 TYRP1 TYW1 UBAC2 UBE2T UBE2U UBP1 UBXN2B UCHL1 ULK4 UNC79 UPK1A UPK3B USP38 USP42 UST VANGL2 VAPA VMP1 VRK2 VWA8 WDPCP WDR70 WFDC1 WWOX WWP2 XKR3 XKR4 XPR1 XYLB YEATS4 ZBTB40 ZBTB7C ZCCHC8 ZFAND5 ZFAT ZFHX3 ZFP36L2 ZFYVE16 ZGRF1 ZNF319 ZNF391 ZNF407 ZPLD1 ZSCAN16 ZSWIM2

Column: 41467_2023_43498_MOESM6_ESM.xlsx-Blad1-Unnamed_12
Caption: To extrapolate our in vitro findings to patient tissues, we first examined publicly available H**3**  Supplementary Data 3
Genes (850): ABCA4 ABCC4 ABL2 ABTB2 ACOXL ACSS1 ACTN1 ACTN4 ACTR3C ACTRT2 ADAMTS1 ADAMTS3 ADAMTSL1 ADCY8 ADGRL1 ADGRV1 AFF3 AGFG1 AK9 AKAP10 AKAP13 AKAP19 AKT3 ALDH1A1 ALKBH3 ALKBH8 ALPK1 ALPK2 ANK1 ANK2 ANKRD28 ANKRD29 ANKRD44 ANKRD46 ANKRD60 ANO10 AP2B1 AP4S1 APAF1 APBB2 APH1B APOBEC3C APOL4 APOLD1 AQP2 ARB2A ARHGAP15 ARHGAP18 ARHGAP31 ARHGAP32 ARHGAP40 ARHGEF26 ARL4A ASB4 ASB7 ASIC2 ASTE1 ATF6 ATG16L2 ATG7 ATL2 ATP13A3 ATP1B1 ATP6V0E1 ATR ATXN3 ATXN7L1 ATXN7L3 AZIN1 BAG2 BAG5 BANP BCAS1 BCAS4 BCAT2 BCL2 BDNF BFSP2 BHLHE22 BICD1 BICD2 BLK BMPR2 BNIP1 BPGM BRAF BRAT1 BSPH1 C14orf132 C1orf159 C1orf87 C2orf69 C4orf50 C5 C8orf34 C9orf43 C9orf57 CAB39L CACNA1A CACNA2D4 CACNB4 CAMKMT CAPN13 CAPN7 CAPN9 CAPZB CARD11 CATSPERB CBX7 CCDC198 CCDC77 CCDC85A CCER1 CCL16 CD274 CD69 CD82 CDC14A CDC7 CDK5RAP3 CDKAL1 CEBPB CEBPE CENPF CES3 CES5A CFAP299 CFAP92 CHCHD6 CHD1 CHMP5 CHRM1 CHRNB3 CHST6 CIBAR1 CIMIP5 CITED4 CLASP1 CLCN2 CLCN4 CLDN10 CLDN11 CLIP1 CLU CNBD2 CNGB1 CNN3 CNTNAP2 COG5 COL15A1 COL25A1 COL28A1 COMMD1 COMMD9 CORO2B CPB1 CPM CPNE4 CRADD CRIM1 CSHL1 CSNK1A1L CSNK1G1 CST5 CTCFL CTSW CTTNBP2NL CUL1 CUX1 CWC27 CYB5R3 CYGB CYP26B1 CYP4F8 DAB1 DAB2 DAP DAPK1 DARS1 DAW1 DAZL DCLK3 DCPS DDAH1 DDX1 DDX18 DENND2A DGKI DHRS7B DHX40 DLG2 DNAH17 DNAH3 DNAH5 DNAH6 DNAH7 DNAJC13 DNAJC15 DNASE2B DRAM1 DSCAM DSCAML1 DSCC1 DTL DTX2 DUS2 DUSP4 DYNC1I1 DYSF EBNA1BP2 ECE1 ECHDC2 ECT2L EEF2K EGF EGLN3 EHBP1 EIF3D EIF3F EIF5AL1 ELAVL1 ELL ELMO1 ELP6 ENDOV ENOPH1 ENPP3 EOMES EPB41 EPB41L2 EPB41L4A EPHB3 EPPIN-WFDC6 ERBB4 ERCC4 ERG ERICH6B EXOC7 EXOSC7 EXTL1 EYA2 EYA3 F11 F11R FADS3 FAHD2A FAM13A FAM153A FAM234B FAM91A1 FANCC FASTKD2 FBLN1 FBXL17 FBXL20 FBXW7 FEM1A FERMT1 FGD6 FHL2 FNBP1L FOXC1 FOXI1 FRMD4B FST FSTL1 FUBP1 FUT8 FYB1 FZD2 GAB2 GABRB3 GALNT12 GALNTL6 GATAD2A GDPD5 GFM1 GIMD1 GINS4 GJA1 GLDC GLRA3 GNAL GNAS GNB4 GOSR1 GPA33 GPAT2 GPCPD1 GPHN GPHRA GPM6A GPNMB GPR149 GPR151 GPR156 GPR157 GRAMD1B GRAMD4 GRHL3 GRM4 GTF2E2 GTF2H5 GXYLT2 GYPE H4C5 HACL1 HADH HAO1 HBG2 HDAC4 HDDC2 HEATR1 HEATR4 HES1 HEXB HFM1 HIPK2 HLA-G HORMAD2 HSPA12A HSPBP1 ICAM2 ICE1 IDO2 IFT54 IGF2BP2 IGF2R IGFBP5 IGFL4 IGSF3 IGSF5 IGSF9B IL16 IL1R2 ILDR2 IMMP2L INAFM1 ING3 INPP5B INSL6 IPO9 IQCM IQCN IQGAP2 ISLR2 ISY1-RAB43 ITGB5 ITGB7 ITPK1 ITPKB JAK1 JAKMIP2 JARID2 KANK1 KCNAB2 KCNB1 KCNJ12 KCNMB2 KCNS1 KDM2B KHDC4 KHK KIAA1549 KIF13B KIF6 KLF11 KLF12 KLF4 KLHL3 KLRD1 KPNA2 KRT12 KRT80 KRT85 KRTAP27-1 KRTAP5-5 KSR2 KYNU LAMA4 LAMC3 LARGE1 LBHD2 LCMT1 LHPP LIFR LILRB2 LIN28B LINGO2 LMNB1 LPIN1 LPIN2 LPP LRRC1 LRRC4B LRRC72 LRRC74A LRRC8B LRRC9 LRRK1 LSG1 LSP1 MAB21L3 MANSC1 MAP1LC3B MAP3K2 MAP7 MAPRE2 MAPT MATN4 MBOAT2 MBP MCC MCF2L2 MCM5 MCPH1 MDM4 ME3 MEAK7 MED12L MED13L MED31 MED6 MEPE METTL13 METTL25 MFAP3 MFGE8 MGAT5 MIX23 MNAT1 MORC2 MRPL21 MRPL39 MRPS22 MS4A6E MSH3 MSN MSRB3 MTA3 MTFR1 MTHFD2L MTHFSD MTMR12 MYC MYCT1 MYEOV MYH7B MYH9 MYL12B MYO10 MYO7A MYOD1 MYOF MYRFL MYRIP NALCN NAV2 NAV3 NBDY NBEA NBN NCOA7 NCOR2 NDUFA8 NDUFAF6 NDUFB6 NEK1 NEK9 NEMF NETO1 NFATC2 NFIC NGDN NHSL1 NIBAN1 NIF3L1 NKAIN1 NLRC5 NLRP12 NLRP5 NMNAT2 NOC4L NOL4 NOL8 NPAS3 NPEPPS NPIPB2 NPR2 NR1H2 NR6A1 NRBP2 NRCAM NSUN7 NT5DC4 NTAQ1 NUBPL NUP214 NUP37 NXPH1 NYAP2 OCRL OLFM1 OR2A42 OR2T7 ORC1 ORMDL1 OSR1 OTOG OTP OTUB2 OTUD7B OXCT1 OXNAD1 PADI2 PAK5 PANX1 PARP9 PCCA PCDHB7 PCOLCE2 PDE3B PDE5A PDPR PDS5B PDSS1 PDXDC1 PDZD2 PDZK1IP1 PECAM1 PEPD PEX5 PFN2 PHACTR4 PHC2 PHF2 PICK1 PIEZO2 PIK3C2B PIK3R1 PIP5KL1 PITPNB PITPNC1 PKD2 PLA2G1B PLCB1 PLCG2 PLCL1 PLEKHA7 PLPP7 PLXNA2 PLXNA4 PLXNC1 PNPLA6 PODXL2 POLA2 POLD3 POLR2B POMP POP1 POU3F1 PPARA PPIL2 PPME1 PPP1R13B PPP1R8 PPP2R5E PRDM10 PRICKLE1 PRKACB PRKCQ PRKX PRMT7 PRORP PSEN1 PSMB7 PSMG2 PSMG4 PTCD2 PTGER2 PTGES PTGIS PTPRG PTPRZ1 PXDC1 QSER1 R3HDM1 RAB21 RAB27A RAB36 RAB3GAP2 RAB40A RAB7B RABGAP1L RAD23A RAD51 RAD51B RAD52 RAMP3 RANBP17 RAP1GAP2 RAPGEF1 RAPGEF2 RAPGEF4 RB1 RBBP8 RBFOX1 RBFOX3 RBM4B RCOR3 RDX RELN RETREG1 RGS17 RGS2 RGS4 RGSL1 RHBG RIN3 RIPOR2 RMDN2 RMI2 RNF14 RNF144A RNF182 RNPEP ROBO1 RORA RPN1 RPRD1B RPS17 RPS19BP1 RPS3A RPS6KA2 RRM2 RRM2B RRP15 RRP8 RSPH9 RSRC1 RTTN RXRA RYR3 S100Z SALL4 SAMD3 SAMM50 SAP30BP SART3 SCARA5 SCFD2 SCG3 SCIN SCN7A SCNN1G SCOC SCRN2 SEMA3D SENP1 SEPTIN10 SERTAD2 SF3B3 SFXN1 SGCA SGK1 SH2D4A SH3PXD2A SHH SHOX SIL1 SIPA1L1 SKAP1 SKAP2 SKP1 SLC16A13 SLC17A6 SLC18B1 SLC20A2 SLC25A26 SLC2A11 SLC30A5 SLC30A7 SLC35E2B SLC35F1 SLC35F4 SLC38A9 SLC39A10 SLC39A11 SLC44A1 SLC45A2 SLC4A8 SLC6A11 SLC6A17 SLC6A19 SLC6A20 SLC7A10 SLC9A1 SLCO2A1 SMAD9 SMAP1 SMARCA2 SMIM31 SMPD1 SMYD3 SNAP47 SNPH SNRPE SNX10 SNX18 SNX9 SORCS2 SPAG9 SPECC1L SPHK2 SPMAP2L SPRED2 SPRY1 SRA1 SRD5A3 SRI SRRM1 SRSF3 ST3GAL5 ST6GALNAC3 ST7 STAB2 STAU2 STIM2 STK32B STMN2 STMP1 STOML2 STRN3 STX18 STX8 SUCLG2 SUCO SYCP1 SYN3 SYNE3 SYT14 TACC3 TAFA5 TARS1 TBC1D1 TBC1D2B TBX2 TCEANC TCEANC2 TCF7L1 TCN2 TERF1 TERF2 TES TEX35 TFAP4 TFIP11 TFPI TGS1 THAP6 THEMIS THSD7B TIFAB TIMMDC1 TLCD5 TM4SF1 TMCC2 TMED7-TICAM2 TMEM108 TMEM117 TMEM131L TMEM144 TMEM164 TMEM192 TMEM247 TMPO TMTC1 TNIK TNS1 TOB1 TOGARAM2 TOR4A TP53BP2 TPP2 TRAF3 TRAPPC9 TRIB1 TRIM29 TRIM50 TRIM62 TRIP12 TRMT9B TRPC3 TRPM3 TRPM8 TSFM TSLIG3C TSPAN16 TSPAN18 TSPEAR TTC12 TTC28 TTF2 TTLL4 TTLL7 TYRP1 TYW1 UBAC2 UBE2T UBE2U UBP1 UBXN2B UCHL1 ULK4 UNC79 UPK1A UPK3B USP38 USP42 UST VANGL2 VAPA VMP1 VRK2 VWA8 WDPCP WDR70 WFDC1 WWOX WWP2 XKR3 XKR4 XPR1 XYLB YEATS4 ZBTB40 ZBTB7C ZCCHC8 ZFAND5 ZFAT ZFHX3 ZFP36L2 ZFYVE16 ZGRF1 ZNF319 ZNF391 ZNF407 ZPLD1 ZSCAN16 ZSWIM2

Column: 41467_2023_43498_MOESM6_ESM.xlsx-Blad1-Unnamed_13
Caption: To extrapolate our in vitro findings to patient tissues, we first examined publicly available H**3**  Supplementary Data 3
Genes (798): ABCC4 ABCD3 ABCG2 ABI1 ABTB2 ABTB3 ACAD11 ACCSL ACKR5 ACP3 ACTL6A ACTR3C ADAMTS6 ADAT2 ADCYAP1R1 ADNP ADRA1B ADRA2B AGGF1 AHR AKAP19 ALDH1A1 ALDH1A3 ALDH7A1 ALG14 ALG5 ALOX12 ALPL AMZ1 ANAPC1 ANAPC13 ANK1 ANK2 ANKRD28 ANKS1B ANXA1 AP1AR AP2B1 AP3B1 AP4S1 APBB2 APC APLP2 APOBEC3H APTX AQP8 ARFGAP3 ARG1 ARHGAP15 ARHGAP6 ARHGEF12 ARHGEF26 ARL14EPL ARL15 ARL17B ARMH4 ARRDC3 ASB8 ASIC1 ASIC2 ASTN2 ATG7 ATL2 ATL3 ATP11A ATP23 ATP5MJ ATP6V1C1 ATP9A AVEN B3GAT2 B4GALNT3 BASP1 BAX BCL2 BCOR BCR BLK BOC BRDT C11orf86 C15orf40 C16orf95 C1QA C4orf50 C9orf153 CAB39L CACNA1A CACNG6 CADPS CADPS2 CALCB CALCRL CAPN13 CAPRIN2 CAPS2 CBLL1 CCDC122 CCDC125 CCDC152 CCDC157 CCDC28A CCDC33 CCDC93 CCL13 CCL17 CCND1 CCR5 CCR6 CD101 CD82 CDHR3 CDKAL1 CDV3 CENPF CENPP CEP112 CEP83 CERS4 CFAP20 CFAP418 CFAP54 CFTR CHCHD6 CHD5 CHD9 CHMP6 CHRDL2 CHRNA6 CHST8 CHSY1 CITED2 CLEC2A CLIC5 CLNS1A CLSTN2 CMC1 CNTLN COG7 COL12A1 COL14A1 COL15A1 COL21A1 COL24A1 COL28A1 COL5A1 COL8A1 COPG1 CORO2B CORO7-PAM16 COTL1 COX17 COX6A1 CPB2 CPED1 CPNE4 CPSF6 CPT2 CREB3L2 CRIM1 CRYBA4 CRYGS CSNK1G1 CTDSPL CTIF CTNND2 CTPS1 CXADR CYREN CYTH1 DCAF5 DCP1B DCP2 DEFB136 DENND2A DENR DGKH DHFR DHX30 DHX35 DIAPH1 DIPK1C DLG2 DLGAP1 DLX5 DMC1 DNAH7 DNAI7 DNAJC13 DNAJC5B DNASE2B DNER DNM3 DNTTIP2 DOCK4 DSCAM DSCAML1 DTNBP1 E2F6 ECH1 EED EEIG2 EEPD1 EGFLAM EGLN3 EHBP1 EIF1B EIF3F EIF3M EIF4B ELF5 ELMO1 ELOC EMP1 ENOX2 ENPEP ENTPD3 EPB41 EPB41L1 EPCAM EPS15L1 ERN1 EXD3 EXOC6B EXOSC6 EXTL2 EYA3 EYA4 FAM110D FAM13A FAM13B FAM221A FBLN5 FBXL17 FBXL20 FBXO15 FBXO5 FBXW11 FGD4 FGF14 FHIP1A FOXE3 FREM1 FRMD4B FRS2 FTSJ1 FZD9 GAB2 GABRG3 GALM GALNT14 GALNT15 GALNT7 GAS2 GASK1B GATAD2A GDAP1 GDF6 GDPD5 GEMIN8 GGA1 GGTLC1 GIPC2 GJA8 GLMN GLRX5 GMIP GNAO1 GOLGA5 GP2 GPA33 GPN2 GPR19 GPR37L1 GPR83 GRAMD4 GRHL2 GRIP1 GRK3 GRM4 GSTT2B GTF2IRD2B GUCY1B1 GUCY2C GULP1 GYPB H2BC11 H3C12 HACL1 HARS1 HBG2 HDAC4 HEATR5A HEBP1 HECW1 HECW2 HES1 HEY2 HHAT HIBCH HINT3 HOXA3 HOXB3 HRH2 HS3ST3B1 HSD17B14 HSPA12A HTR1F HYCC2 IARS1 ICA1 IFI27L2 IGF1 IGF2 IGF2BP2 IL31RA IL34 IL36G IL36R IMPA2 INCENP INPP5A IQCM ITGA6 ITGB4 ITGB5 IWS1 JAM2 JPH3 KANSL1 KCNC1 KCNIP1 KCNJ1 KCNJ18 KCP KDM4B KHDRBS3 KIAA1549 KIDINS220 KIF1A KIRREL3 KLC1 KLHDC9 KLHL1 KLHL3 KRT33A KRT8 KRT86 L3MBTL3 LAMA3 LANCL2 LARGE1 LARS2 LEPROT LGR4 LIG1 LILRB1 LLPH LMNB1 LMTK2 LOC728743 LONRF2 LPIN1 LPP LRRC8C LRRK1 LRRN4 LRTM3 LUM LYSMD2 MAD2L1 MALT1 MAP3K1 MAP3K9 MAP7 MAPRE2 MATN4 MCF2L2 MCOLN2 MEAK7 MECR MEGF10 METTL15 METTL6 MFAP3 MFAP3L MFSD1 MFSD6 MGAT5 MGLL MICOS10 MITF MLIP MNAT1 MORN3 MOS MOV10 MPDZ MREG MRPL17 MRPS22 MRPS33 MSMO1 MSX1 MTA3 MTARC2 MTFR2 MTHFD2L MUC20 MXRA7 MYBPC2 MYG1 MYH9 MYL12A MYO16 MYOF MYSM1 NANOS3 NAPG NAV3 NAXE NCF4 NCMAP NCOA3 NDFIP1 NDUFA10 NECAB1 NEK1 NEK2 NEK6 NELL2 NENF NEURL3 NFAT5 NFATC3 NFE2L3 NFIC NFKBIA NFKBIB NIBAN1 NIPBL NKAIN3 NKX3-2 NME1 NME7 NOL10 NOL6 NPAS2 NPEPPS NPL NPTX2 NR2F1 NR6A1 NSD2 NSFL1C NSMAF NSUN2 NT5DC4 NUAK2 NUDCD1 NUMB OAF ODAD3 OLFML2B OR2A1 OR2T35 ORC5 OSBP2 OSR1 OTULIN OXCT1 P2RY6 PABPC1 PADI1 PALS1 PARN PARP14 PATJ PCCA PCNX4 PDCD6IP PDCL2 PDPR PDZD2 PDZK1 PECAM1 PEPD PHKA2 PID1 PIGF PIGK PIGT PIK3C2B PITPNC1 PKDCC PLCB1 PLCL1 PLEKHG3 PLPP7 PLPPR1 PLXNA2 PLXNA4 PNOC PNPLA5 PNPLA8 POLR1A POLR3E POSTN POU2F1 POU2F3 PPEF2 PPIL4 PPM1F PPP1R1C PPP1R2 PRDM11 PRDM15 PRDM16 PRDM2 PREP PRIM2 PRIMA1 PRKACB PRKAR2B PRKRIP1 PROCR PRODH2 PRSS23 PSMB7 PTAFR PTBP2 PTGR2 PTPDC1 PTPN1 PTPN2 PTPRJ PTPRK PTPRR PUM3 PVR PXDC1 PXDNL QRICH2 R3HDM1 RAB27A RAB33A RAB43 RAB44 RAB7A RAB9B RAD54B RALGAPA1 RAPGEF1 RAPGEF4 RASGRF2 RAVER2 RBBP8 RBFOX1 RBPMS RFC5 RGL1 RGS22 RGS5 RHBDD1 RHEX RIMS1 RIPK4 RIPOR2 RMI2 RNF144A RNF220 RORA RPL3 RPS13 RRM2B RSPH14 RSPH3 RSRC1 RUSC2 RXFP1 RXYLT1 RYR2 SACK1F SART1 SAXO1 SCARB1 SCFD2 SCN3A SCN5A SCP2 SDK1 SEC23A SEC31A SEPTIN7 SERGEF SF3A3 SF3B1 SGCE SGPP2 SH2D7 SH3PXD2A SHLD1 SHQ1 SIL1 SIPA1L1 SKAP2 SLAMF1 SLC15A1 SLC22A15 SLC22A25 SLC22A3 SLC24A3 SLC25A12 SLC25A25 SLC25A48 SLC2A14 SLC30A10 SLC30A3 SLC35F1 SLC39A11 SLC4A8 SLC6A1 SLC6A6 SLC7A8 SLC8A2 SLF1 SLITRK6 SLN SMAD1 SMC6 SMIM10L3 SMIM47 SMLR1 SMPX SMTN SMYD3 SNTG2 SNX29 SOAT1 SORCS2 SOST SOX13 SPACA7 SPATA31C2 SPCS3 SPECC1 SPIN3 SPINK1 SPINK2 SPP1 SPRING1 SPSB4 SRBD1 SSBP4 SSU72L3 SSUH2 STAM2 STIM2 STK32B STK35 STK39 STOM STX16 STX8 SUB1 SUCLG2 SULF1 SUMF1 SYF2 SYK SYN3 SYNE2 SYNJ2 SYT2 SYT4 SZT2 TAF12 TAGLN TAMM41 TBC1D1 TBC1D15 TBC1D5 TBXAS1 TCF7 TCF7L1 TCP11L1 TERF2IP TFPI TGFBR1 TGM2 TGM4 THADA TIMM17A TM4SF4 TM9SF2 TMC1 TMEFF2 TMEM108 TMEM120B TMEM131L TMEM154 TMEM158 TMEM190 TMEM192 TMEM230 TMEM38B TMEM44 TNN TNRC6C TNS1 TOM1L1 TOP1 TOX2 TPCN2 TPD52 TPD52L1 TPO TRABD2A TRAF3 TRAF6 TRAK1 TRAPPC9 TRIM5 TRIO TRIP12 TRPM3 TSPAN18 TTC13 TTC23L TTC28 TTC38 TTLL11 TUB TUBB1 TUBD1 TXN2 TXNDC11 TXNDC16 TYW1B TYW2 U2SURP UBE2G2 UBE2J2 UBQLN4 UCHL5 UGGT2 UGP2 UGT2A1 UNC5B UNC93A UNC93B1 UPB1 UPF1 USP30 VAPB VCPKMT VEGFA VEPH1 VPS18 WDR12 WDTC1 WFDC3 WIPI1 WNT5B WNT7A WNT7B WNT9A WRN WWOX XBP1 XCL1 XG YTHDC2 ZBED8 ZBTB16 ZC3H18 ZC3HAV1 ZCCHC8 ZDHHC1 ZFAT ZFHX2 ZFHX3 ZFHX4 ZFP36L1 ZFP36L2 ZFP41 ZFP64 ZFP90 ZMAT3 ZNF202 ZNF329 ZNF366 ZNF444 ZNF831 ZNHIT3 ZSCAN20 ZSCAN9 ZW10

Column: 41467_2023_43498_MOESM6_ESM.xlsx-Blad1-Unnamed_14
Caption: To extrapolate our in vitro findings to patient tissues, we first examined publicly available H**3**  Supplementary Data 3
Genes (795): ABCC4 ABCD3 ABCG2 ABI1 ABTB2 ABTB3 ACAD11 ACCSL ACKR5 ACP3 ACTL6A ACTR3C ADAMTS6 ADAT2 ADCYAP1R1 ADNP ADRA1B ADRA2B AGGF1 AHR AKAP19 ALDH1A1 ALDH1A3 ALDH7A1 ALG14 ALG5 ALOX12 ALPL AMZ1 ANAPC1 ANAPC13 ANK1 ANK2 ANKRD28 ANKS1B ANXA1 AP1AR AP2B1 AP3B1 AP4S1 APBB2 APC APLP2 APOBEC3H APTX AQP8 ARFGAP3 ARG1 ARHGAP15 ARHGAP6 ARHGEF12 ARHGEF26 ARL14EPL ARL15 ARL17B ARMH4 ARRDC3 ASB8 ASIC1 ASIC2 ASTN2 ATG7 ATL2 ATL3 ATP11A ATP23 ATP5MJ ATP6V1C1 ATP9A AVEN B3GAT2 B4GALNT3 BASP1 BAX BCL2 BCOR BCR BLK BOC BRDT C11orf86 C15orf40 C16orf95 C1QA C4orf50 C9orf153 CAB39L CACNA1A CACNG6 CADPS CADPS2 CALCB CALCRL CAPN13 CAPRIN2 CAPS2 CBLL1 CCDC122 CCDC125 CCDC152 CCDC157 CCDC28A CCDC33 CCDC93 CCL13 CCL17 CCND1 CCR5 CCR6 CD101 CD82 CDHR3 CDKAL1 CDV3 CENPF CENPP CEP112 CEP83 CERS4 CFAP20 CFAP418 CFAP54 CFTR CHCHD6 CHD5 CHD9 CHMP6 CHRDL2 CHRNA6 CHST8 CHSY1 CITED2 CLEC2A CLIC5 CLNS1A CLSTN2 CMC1 CNTLN COG7 COL12A1 COL14A1 COL15A1 COL21A1 COL24A1 COL28A1 COL5A1 COL8A1 COPG1 CORO2B CORO7-PAM16 COTL1 COX17 COX6A1 CPB2 CPED1 CPNE4 CPSF6 CPT2 CREB3L2 CRIM1 CRYBA4 CRYGS CSNK1G1 CTDSPL CTIF CTNND2 CTPS1 CXADR CYREN CYTH1 DCAF5 DCP1B DCP2 DEFB136 DENND2A DENR DGKH DHFR DHX30 DHX35 DIAPH1 DIPK1C DLG2 DLGAP1 DLX5 DMC1 DNAH7 DNAI7 DNAJC13 DNAJC5B DNASE2B DNER DNM3 DNTTIP2 DOCK4 DSCAM DSCAML1 DTNBP1 E2F6 ECH1 EED EEIG2 EEPD1 EGFLAM EGLN3 EHBP1 EIF1B EIF3F EIF3M EIF4B ELF5 ELMO1 ELOC EMP1 ENOX2 ENPEP ENTPD3 EPB41 EPB41L1 EPCAM EPS15L1 ERN1 EXD3 EXOC6B EXOSC6 EXTL2 EYA3 EYA4 FAM110D FAM13A FAM13B FAM221A FBLN5 FBXL17 FBXL20 FBXO15 FBXO5 FBXW11 FGD4 FGF14 FHIP1A FOXE3 FREM1 FRMD4B FRS2 FTSJ1 FZD9 GAB2 GABRG3 GALM GALNT14 GALNT15 GALNT7 GAS2 GASK1B GATAD2A GDAP1 GDF6 GDPD5 GEMIN8 GGA1 GGTLC1 GIPC2 GJA8 GLMN GLRX5 GMIP GNAO1 GOLGA5 GP2 GPA33 GPN2 GPR19 GPR37L1 GPR83 GRAMD4 GRHL2 GRIP1 GRK3 GRM4 GSTT2B GTF2IRD2B GUCY1B1 GUCY2C GULP1 GYPB H2BC11 H3C12 HACL1 HARS1 HBG2 HDAC4 HEATR5A HEBP1 HECW1 HECW2 HES1 HEY2 HHAT HIBCH HINT3 HOXA3 HOXB3 HRH2 HS3ST3B1 HSD17B14 HSPA12A HTR1F HYCC2 IARS1 ICA1 IFI27L2 IGF1 IGF2 IGF2BP2 IL31RA IL34 IL36G IL36R IMPA2 INCENP INPP5A IQCM ITGA6 ITGB4 ITGB5 IWS1 JAM2 JPH3 KANSL1 KCNC1 KCNIP1 KCNJ1 KCNJ18 KCP KDM4B KHDRBS3 KIAA1549 KIDINS220 KIF1A KIRREL3 KLC1 KLHDC9 KLHL1 KLHL3 KRT33A KRT8 KRT86 L3MBTL3 LAMA3 LANCL2 LARGE1 LARS2 LEPROT LGR4 LIG1 LILRB1 LLPH LMNB1 LMTK2 LONRF2 LPIN1 LPP LRRC8C LRRK1 LRRN4 LRTM3 LUM LYSMD2 MAD2L1 MALT1 MAP3K1 MAP3K9 MAP7 MAPRE2 MATN4 MCF2L2 MCOLN2 MEAK7 MECR MEGF10 METTL15 METTL6 MFAP3 MFAP3L MFSD1 MFSD6 MGAT5 MGLL MICOS10 MITF MLIP MNAT1 MORN3 MOS MOV10 MPDZ MREG MRPL17 MRPS22 MRPS33 MSMO1 MSX1 MTA3 MTARC2 MTFR2 MTHFD2L MUC20 MXRA7 MYBPC2 MYG1 MYH9 MYL12A MYO16 MYOF MYSM1 NANOS3 NAPG NAV3 NAXE NCF4 NCMAP NCOA3 NDFIP1 NDUFA10 NECAB1 NEK1 NEK2 NEK6 NELL2 NENF NEURL3 NFAT5 NFATC3 NFE2L3 NFIC NFKBIA NFKBIB NIBAN1 NIPBL NKAIN3 NKX3-2 NME1 NME7 NOL10 NOL6 NPAS2 NPEPPS NPL NPTX2 NR2F1 NR6A1 NSD2 NSFL1C NSMAF NSUN2 NT5DC4 NUAK2 NUDCD1 NUMB OAF ODAD3 OLFML2B OR2A1 OR2T35 ORC5 OSBP2 OSR1 OTULIN OXCT1 P2RY6 PABPC1 PADI1 PALS1 PARN PARP14 PATJ PCCA PCNX4 PDCD6IP PDCL2 PDPR PDZD2 PDZK1 PECAM1 PEPD PHKA2 PID1 PIGF PIGK PIGT PIK3C2B PITPNC1 PKDCC PLCB1 PLCL1 PLEKHG3 PLPP7 PLPPR1 PLXNA2 PLXNA4 PNOC PNPLA5 PNPLA8 POLR1A POLR3E POSTN POU2F1 POU2F3 PPEF2 PPIL4 PPM1F PPP1R1C PPP1R2 PRDM11 PRDM15 PRDM16 PRDM2 PREP PRIM2 PRIMA1 PRKACB PRKAR2B PRKRIP1 PROCR PRODH2 PRSS23 PSMB7 PTAFR PTBP2 PTGR2 PTPDC1 PTPN1 PTPN2 PTPRJ PTPRK PTPRR PUM3 PVR PXDC1 PXDNL QRICH2 R3HDM1 RAB27A RAB33A RAB43 RAB44 RAB7A RAB9B RAD54B RALGAPA1 RAPGEF1 RAPGEF4 RASGRF2 RAVER2 RBBP8 RBFOX1 RBPMS RFC5 RGL1 RGS22 RGS5 RHBDD1 RHEX RIMS1 RIPK4 RIPOR2 RMI2 RNF144A RNF220 RORA RPL3 RPS13 RRM2B RSPH14 RSPH3 RSRC1 RUSC2 RXFP1 RXYLT1 RYR2 SACK1F SART1 SAXO1 SCARB1 SCFD2 SCN3A SCN5A SCP2 SDK1 SEC23A SEC31A SEPTIN7 SERGEF SF3A3 SF3B1 SGCE SGPP2 SH2D7 SH3PXD2A SHLD1 SHQ1 SIL1 SIPA1L1 SKAP2 SLAMF1 SLC15A1 SLC22A15 SLC22A25 SLC22A3 SLC24A3 SLC25A12 SLC25A25 SLC25A48 SLC2A14 SLC30A10 SLC30A3 SLC35F1 SLC39A11 SLC4A8 SLC6A1 SLC6A6 SLC7A8 SLC8A2 SLF1 SLITRK6 SLN SMAD1 SMC6 SMLR1 SMPX SMTN SMYD3 SNTG2 SNX29 SOAT1 SORCS2 SOST SOX13 SPACA7 SPATA31C2 SPCS3 SPECC1 SPIN3 SPINK1 SPINK2 SPP1 SPRING1 SPSB4 SRBD1 SSBP4 SSU72L3 SSUH2 STAM2 STIM2 STK32B STK35 STK39 STOM STX16 STX8 SUB1 SUCLG2 SULF1 SUMF1 SYF2 SYK SYN3 SYNE2 SYNJ2 SYT2 SYT4 SZT2 TAF12 TAGLN TAMM41 TBC1D1 TBC1D15 TBC1D5 TBXAS1 TCF7 TCF7L1 TCP11L1 TERF2IP TFPI TGFBR1 TGM2 TGM4 THADA TIMM17A TM4SF4 TM9SF2 TMC1 TMEFF2 TMEM108 TMEM120B TMEM131L TMEM154 TMEM158 TMEM190 TMEM192 TMEM230 TMEM38B TMEM44 TNN TNRC6C TNS1 TOM1L1 TOP1 TOX2 TPCN2 TPD52 TPD52L1 TPO TRABD2A TRAF3 TRAF6 TRAK1 TRAPPC9 TRIM5 TRIO TRIP12 TRPM3 TSPAN18 TTC13 TTC23L TTC28 TTC38 TTLL11 TUB TUBB1 TUBD1 TXN2 TXNDC11 TXNDC16 TYW1B TYW2 U2SURP UBE2G2 UBE2J2 UBQLN4 UCHL5 UGGT2 UGP2 UGT2A1 UNC5B UNC93A UNC93B1 UPB1 UPF1 USP30 VAPB VCPKMT VEGFA VEPH1 VPS18 WDR12 WDTC1 WFDC3 WIPI1 WNT5B WNT7A WNT7B WNT9A WRN WWOX XBP1 XCL1 XG YTHDC2 ZBED8 ZBTB16 ZC3H18 ZC3HAV1 ZCCHC8 ZDHHC1 ZFAT ZFHX2 ZFHX3 ZFHX4 ZFP36L1 ZFP36L2 ZFP41 ZFP64 ZFP90 ZMAT3 ZNF202 ZNF329 ZNF366 ZNF444 ZNF831 ZNHIT3 ZSCAN20 ZSCAN9 ZW10
